Paper: PMC6356846
Gene lists read by software from the paper's tables and supplementary files (Rummagene). Names were converted to human gene symbols, whatever the organism studied; row order is not kept.

Column: cancers-11-00076.nxml--Symbol
Caption: it. Relative gene expressions were quantified by calculating (∆∆Ct). Primers used are as follow (**Table 5**)  Primers used for gene expressions18SR:MSX1F:TNFRSF12AGLDCERRFIIGFBP2PTPRFTWIST1
Genes (6): GLDC, IGFBP2, MSX1, PTPRF, TNFRSF12A, TWIST1
